Paper: PMC11004422
Source: Rummagene, which extracts columns of genes from supplementary tables. Genes are given as human symbols even where the study used another organism, and not in the table's order.

Column: mmc5.pdf-0-PD_L2
Genes (11): CD28, CD44, CTLA4, HAVCR2, LAG3, LAIR1, TIGIT, TNFRSF14, TNFRSF4, TNFRSF8, TNFSF4

Column: mmc15.xlsx-TCGA-Table_S5_Genes_with_correlations_greater_than_0_5_in_TCGA-ESCC_dataset_and_datasets_GSE53624_and_CTSL
Genes (182): ABCA1, AIF1, AKAP12, ALG2, APOE, B2M, BATF3, C1QA, C1QB, C1QC, C1R, C1S, C1orf162, C1orf54, C2, C3AR1, C5AR1, CARD11, CCL13, CCL4, CCPG1, CCR1, CCRL2, CD14, CD163, CD209, CD300A, CD4, CD53, CD80, CD84, CD86, CEP112, CFL2, CHST13, CMKLR1, CMTM7, COL5A1, COL6A2, CSF1, CSF1R, CTSS, CTSZ, CYBB, CYTH4, DAB2, DNAJC25, EMILIN2, F13A1, F2R, F2RL2, FABP3, FCER1G, FCGR1A, FCGR2A, FCGR3A, FERMT2, FERMT3, FLI1, FN1, FOLR2, FPR3, FSTL1, FUCA2, GAS1, GGT5, GLIS3, GOLM1, GPR183, GPR34, GPR84, HABP4, HAVCR2, HEXB, HK3, HLX, HNMT, HTRA3, IGFBP7, IGSF21, IL12RB1, ISCA1, ITGAX, ITGB2, KCNE4, LAIR1, LAPTM5, LCP2, LGMN, LHFPL2, LHFPL6, LILRA6, LILRB2, LILRB3, LILRB4, LILRB5, LIPA, LRRC25, LRRC32, MMP19, MNDA, MPEG1, MPP1, MRC1, MS4A4A, MS4A6A, MS4A7, MSANTD3, MSR1, MXRA5, NCF2, NNMT, NOX4, NTNG2, OAF, OLFML2B, OSTM1, PARVB, PCBP3, PDCD1LG2, PDE4A, PIK3AP1, PLA2G7, PMP22, POPDC1, POPDC3, PRSS23, PRXL2C, PTPRJ, QNG1, RAB3IL1, RASA3, RASSF4, RENBP, RFK, RGS4, RNASE1, RNASE6, S100A4, SAMSN1, SELPLG, SERPING1, SH3KBP1, SIGLEC1, SIGLEC7, SIGLEC9, SLAMF8, SLC29A3, SLC35D2, SLC40A1, SLC41A2, SLC7A7, SLCO2B1, SOAT1, SPI1, SPP1, SRGN, STAB1, SUCNR1, SURF4, SYDE1, TESK1, TFEC, TGM2, THBS1, TIMP1, TLR4, TMEM176A, TMEM176B, TMSB4X, TNFRSF1B, TNFSF12, TNFSF13B, TOR1A, TPP1, TYROBP, VEGFC, VENTX, VIM, VSIG4, ZEB2, ZFP92

Column: mmc15.xlsx-GSE53624-Unnamed_0
Genes (126): ADAMTS2, ADGRE2, ADGRF5, AGTRAP, ALDH1A2, ALOX5AP, AQP9, C1QA, C1QC, C1QTNF4, C1QTNF5, C1QTNF6, C1orf162, C5AR1, CACNA2D4, CCL18, CCL3, CCL3L1, CCL4, CCL4L2, CCL7, CCL8, CCR1, CCRL2, CD14, CD163, CD209, CD300C, CD300E, CD300LF, CD33, CD53, CLEC4D, CMKLR1, CMTM7, CTSZ, CYTH4, DNAJC12, DOK2, DOK3, DYSF, ENPP2, EVI2A, FCGR1A, FCGR2A, FCGR2B, FCGR2C, FFAR3, FMNL1, FOLR2, FPR1, GAS1, GBGT1, GLIPR2, GLT8D2, GPR42, GPR84, HCST, HHIPL1, HSD17B14, HTRA2, ICOS, IL27, IL6, IL7R, LAIR1, LAIR2, LAPTM5, LCP2, LILRA2, LILRA4, LILRA5, LILRA6, LILRB2, LILRB3, LILRB4, LILRB5, LRRC25, LY86, MFRP, MNDA, NCF2, NES, NLRP3, NNMT, OLFML2B, OLFML3, PLAUR, PLPP7, PMP22, RAB31, RAB3IL1, RAB8B, RABAC1, RCN3, RGS18, RNASE1, RNASE2, RNASE4, RPS9, SERPINA2, SIGLEC9, SLC29A3, SLC7A7, SLCO2B1, SUCNR1, SVEP1, TBXAS1, TFPT, TGFBR2, THEMIS2, TLR4, TLR7, TMEM150B, TMIGD3, TNFRSF1B, TNFSF13B, TREM1, TRPV2, TYROBP, UBTD1, VEGFC, VENTX, VMO1, VSIG4, VSTM1

Column: mmc16.xlsx-Sheet1-Unnamed_1
Genes (6): BATF, CD4, CRTAM, HLA-A, NR4A3, SLAMF6

Column: mmc16.xlsx-Sheet1-Unnamed_2
Genes (8): ADAM15, CORO1A, GPRC5B, IL12B, NOTCH2, RORA, SLAMF6, TRA

Column: mmc16.xlsx-Sheet1-Unnamed_3
Genes (8): CARD9, CD40LG, FGL2, NKG7, NR4A3, TCIM, TGFB1, TRB

Column: mmc16.xlsx-Sheet1-Unnamed_4
Genes (8): BCL6, CYBC1, FBXO38, FFAR3, GRP, MICA, PVR, SLAMF6

Column: mmc16.xlsx-Sheet1-Unnamed_5
Genes (8): BCL6, CD226, HLA-DRB3, IRF8, KARS1, MAVS, TRA, ZDHHC11

Column: mmc16.xlsx-Sheet1-Unnamed_6
Genes (8): DOCK10, HAVCR2, MR1, PRF1, PRG2, SCIMP, SNAP23, STAT4

Column: mmc16.xlsx-Sheet1-Unnamed_7
Genes (8): BPIFB3, DOCK10, HMGB1, IL12A, LGALS1, PRG2, SOCS3, TRB

Column: mmc16.xlsx-Sheet1-Unnamed_8
Genes (7): AHR, CD160, DLL1, DYSF, IL12B, LACC1, ZDHHC18

Column: mmc16.xlsx-Sheet1-Unnamed_9
Genes (7): CCRL2, CEACAM1, HSPD1, ITGAL, ITM2A, RIGI, STAT4

Column: mmc16.xlsx-Sheet1-Unnamed_10
Genes (7): ITGAL, LCP1, MASP2, NECTIN2, POU2AF1, SLC22A13, TRIM6

Column: mmc16.xlsx-Sheet1-Unnamed_11
Genes (6): F2RL1, IL1R1, IL4I1, NKG7, ST3GAL1, TMEM45B

Column: mmc16.xlsx-Sheet1-Unnamed_12
Genes (6): ENDOD1, FCGR2B, HLA-DRB1, LAPTM5, PIK3CG, TBX21

Column: mmc16.xlsx-Sheet1-Unnamed_13
Genes (5): ANGPT1, CD1C, CD40, NBN, SLC18A2

Column: mmc16.xlsx-Sheet1-Unnamed_14
Genes (5): CLEC4C, ENTPD7, F2RL1, FCGR2B, RAG2

Column: mmc16.xlsx-Sheet1-Unnamed_15
Genes (5): CTSH, IFNA2, P2RX7, SBNO2, SWAP70

Column: mmc16.xlsx-Sheet1-Unnamed_16
Genes (5): CUEDC2, IFNB1, LIG4, NLRP2B, VAMP2

Column: mmc16.xlsx-Sheet1-Unnamed_17
Genes (5): CD36, ERCC1, F2, IFNB1, RC3H1

Column: mmc16.xlsx-Sheet1-Unnamed_18
Genes (5): CCL14, DOCK11, IRAK3, TICAM1, TMEM98

Column: mmc16.xlsx-Sheet1-Unnamed_19
Genes (5): CCL13, EPX, FOXP3, MTOR, RC3H2

Column: mmc16.xlsx-Sheet1-Unnamed_20
Genes (5): ADA, CCL11, JAK1, MSH6, PRKCZ

Column: mmc16.xlsx-Sheet1-Unnamed_21
Genes (5): APBB1IP, ATG5, CCL15, ERCC1, SUCNR1

Column: mmc16.xlsx-Sheet1-Unnamed_22
Genes (5): CRISP3, HLA-A, IFNK, LILRB1, MSH2

Column: mmc16.xlsx-Sheet1-Unnamed_23
Genes (5): CCL23, FCER1G, HLA-F, HMGB1, HSPD1

Column: mmc16.xlsx-Sheet1-Unnamed_24
Genes (5): CD180, EXOSC9, KMT2A, SLC11A1, TNFSF4

Column: mmc16.xlsx-Sheet1-Unnamed_25
Genes (5): BCR, CD55, HLA-E, IL21, STAT3

Column: mmc16.xlsx-Sheet1-Unnamed_26
Genes (5): FCER1A, IL21, MFNG, RFTN1, SEMA7A

Column: mmc16.xlsx-Sheet1-Unnamed_27
Genes (5): ATP1B1, GATA3, IFNG, NKX2-3, RAET1G

Column: mmc16.xlsx-Sheet1-Unnamed_28
Genes (5): ADA, BTK, IL17B, MTOR, TICAM1

Column: mmc16.xlsx-Sheet1-Unnamed_29
Genes (5): AICDA, CD74, CD84, DOCK2, JAK3

Column: mmc16.xlsx-Sheet1-Unnamed_30
Genes (5): ATP7A, CD55, CD96, LFNG, TNFSF18

Column: mmc16.xlsx-Sheet1-Unnamed_31
Genes (5): ITFG2, MID2, PTGER4, TRPM4, TSC1

Column: mmc16.xlsx-Sheet1-Unnamed_32
Genes (5): HFE, IL40, PIK3CD, RELB, TCIRG1

Column: mmc16.xlsx-Sheet1-Unnamed_33
Genes (5): EXO1, IL4R, IL9, MAP3K7, PLCG2

Column: mmc16.xlsx-Sheet1-Unnamed_34
Genes (5): ARID5A, EOMES, IFNK, NFKBIZ, PHF14

Column: mmc16.xlsx-Sheet1-Unnamed_35
Genes (5): ABL1, BST2, LEF1, PHF14, ZDHHC5

Column: mmc16.xlsx-Sheet1-Unnamed_36
Genes (5): CCR6, CD96, PLCL2, PRR7, PSEN1

Column: mmc16.xlsx-Sheet1-Unnamed_37
Genes (5): CCL8, IFNA5, TLR4, TNF, TREX1

Column: mmc16.xlsx-Sheet1-Unnamed_38
Genes (5): APOA2, GPR183, IFNA4, RAB27A, ZDHHC1

Column: mmc16.xlsx-Sheet1-Unnamed_39
Genes (5): CCL7, GAPT, MYB, NOTCH2, PYCARD

Column: mmc16.xlsx-Sheet1-Unnamed_40
Genes (5): ASCL2, CCL1, SANBR, SOCS3, TGFB1

Column: mmc16.xlsx-Sheet1-Unnamed_41
Genes (5): BTK, IFNA7, POU2AF1, RNF168, ZP3

Column: mmc16.xlsx-Sheet1-Unnamed_42
Genes (5): CDH17, DHX15, FCER1G, RAB44, TGFB3

Column: mmc16.xlsx-Sheet1-Unnamed_43
Genes (5): CD160, CLNK, DHX16, LY9, RNF8

Column: mmc16.xlsx-Sheet1-Unnamed_44
Genes (5): IFNA6, KIT, NBN, S1PR4, UNG

Column: mmc16.xlsx-Sheet1-Unnamed_45
Genes (5): DDX21, IFNA8, IL6, RAG2, SMAD7

Column: mmc16.xlsx-Sheet1-Unnamed_46
Genes (5): CLC, ENTPD7, EXOSC6, FUT7, NFKBIZ

Column: mmc16.xlsx-Sheet1-Unnamed_47
Genes (5): ACP5, CLNK, PTK2B, SLC11A1, SWAP70

Column: mmc16.xlsx-Sheet1-Unnamed_48
Genes (5): BACH2, CLEC7A, IFNA21, IFNB1, PLCG2

Column: mmc16.xlsx-Sheet1-Unnamed_49
Genes (5): IFNA13, LIG4, PLCG2, PLCL2, RAP1GAP2

Column: mmc16.xlsx-Sheet1-Unnamed_50
Genes (5): BCL3, CRHR1, IFNA14, IL18R1, RC3H1

Column: mmc16.xlsx-Sheet1-Unnamed_51
Genes (5): CX3CR1, DAPK1, IFNA16, PHF14, WNT5A

Column: mmc16.xlsx-Sheet1-Unnamed_52
Genes (5): DAPK3, DOCK11, ICAM1, STAT6, TRAF6

Column: mmc16.xlsx-Sheet1-Unnamed_53
Genes (5): ADORA2B, APOA1, EXOSC3, FOXP3, IFNA17

Column: mmc16.xlsx-Sheet1-Unnamed_54
Genes (5): CD19, IL4, IRF5, ORAI1, RC3H2

Column: mmc16.xlsx-Sheet1-Unnamed_55
Genes (5): ATAD5, IFNW1, MSH6, RPL30, UBE2J1

Column: mmc16.xlsx-Sheet1-Unnamed_56
Genes (5): GPR183, LILRB1, MALT1, MLH1, STMP1
